Source: Rummagene, which extracts columns of genes from supplementary tables. Genes are given as human symbols even where the study used another organism, and not in the table's order.

Genes (10): BIRC5, CDK1, CNTNAP2, GAPDH, MYCN, NANOG, PBK, POU5F1, SOX2, UBE2C
Column: 12967_2025_7671_MOESM4_ESM.docx-6-Name

Paper: PMC12870515
